Source: Rummagene, which extracts columns of genes from supplementary tables. Genes are given as human symbols even where the study used another organism, and not in the table's order.

Genes (13): BCHE DNMT1 ACHE PDE8B ADA MTOR P2RY12 PIK3CG PIK3CA PIK3CB MGMT DNMT3B PIK3CD
Column: pharmaceuticals-19-00090.nxml-Table_1-Common_Name

Paper: PMC12845407
